Paper: PMC13613509
Gene lists read by software from the paper's tables and supplementary files (Rummagene). Names were converted to human gene symbols, whatever the organism studied; row order is not kept.

Column: mmc1.docx-0-Protein
Genes (20): LRPAP1 TCEA3 PSME2 EGLN2 CNN2 MAFG EHD4 APTX LPL MCTS1 BICD1 DLG4 CUL3 NENF SYF2 RSPO3 FNBP1 MRI1 IDH3G EXD1

Column: mmc1.docx-1-Protein; mmc1.docx-2-Protein; mmc1.docx-3-Protein; mmc1.docx-4-Protein; mmc1.docx-5-Protein; and 9 more
Genes (19): LRPAP1 EXD1 IDH3G FNBP1 CNN2 BICD1 NENF CUL3 MCTS1 SYF2 MRI1 APTX EHD4 DLG4 LPL MAFG TCEA3 PSME2 EGLN2
